Paper: PMC10839275
Source: Rummagene, which extracts columns of genes from supplementary tables. Genes are given as human symbols even where the study used another organism, and not in the table's order.

Column: tp-13-01-192-supplementary.pdf-0-Unnamed_5
Genes (8): PEX1, PEX10, PEX14, PEX16, PEX2, PEX26, PEX3, PEX5
